Paper: PMC5158060
Source: Rummagene, which extracts columns of genes from supplementary tables. Genes are given as human symbols even where the study used another organism, and not in the table's order.

Column: pone.0168379.s001.docx-0-Unnamed_0
Caption: and 99.8% (EF065640) similarity with the BLV strains from eight genotypes found in GenBank (**S1 Table**)  The similarity of the BLV strains we isolated and the 81 reference sequences in GenBank.(DOCX)  Click here for additional data file
Genes (6): CLIC1 MSH5 C6orf47 GPANK1 PRB3 BAG6
